Gene lists read by software from the paper's tables and supplementary files (Rummagene). Names were converted to human gene symbols, whatever the organism studied; row order is not kept.

Genes (667): LCE3E, DHCR24, GJC1, MYO10, SFTPD, TSKU, PLS3, OR6K3, FDXR, SHB, MMP11, GAREM1, LCE5A, ARNT, FAT1, FSTL5, RIGI, EPCAM, KRT2, HSPB1, MNS1, COL7A1, CSTB, DUSP14, NAT2, PPIC, CPXM1, ANKRD35, DSG3, KCNK1, GJB5, NID2, TP53I3, SIPA1L2, DSG1, MRPS17, PPP1R14C, CD9, CDA, B3GNT5, AKR1B10, KRT14, S100A9, ITGA2, ULBP2, SOX15, COA7, VKORC1L1, PKP1, SLC24A3, STEAP3, GSDMC, TUBB2A, MATN3, TRIM17, HILPDA, FAT2, PTK7, GOLM1, SLC16A3, COL6A1, MACROD1, MNAT1, S100P, BAG3, ANKRD9, ATP1B1, GABRE, SERPINB2, FAM20C, DMKN, KRT16, APCDD1, SRGAP1, ANXA2, RAB31, PHLDA1, JAG1, JUN, TMEM45B, PRG2, ATL1, SPTSSA, MMP1, PLBD1, MAL2, WDTC1, DSC3, H2AC14, COL6A2, IFITM3, FAM20A, LRRC31, TGM1, PNPLA1, ZNF503, ENAH, SLC10A5, ARHGEF16, EIF1AY, PSD2, GJB6, CDC42BPA, LDLR, COL3A1, TBC1D2, LCN2, POU3F3, LCE4A, WASF1, TP63, ST7, CHEK1, RPAP2, COMTD1, PDZK1IP1, P2RY2, HRAS, SERPINB7, SPINK5, RBP4, HBQ1, ERBB2, GTF2IRD1, LAMB1, ITGB5, CARD10, MSRB1, S100A16, KCTD15, GNAI3, RASEF, ELOVL4, COL5A3, PERP, PTPN13, CRCT1, CTSV, MT1F, C1orf198, TGIF1, SERPINB5, CTAGE4, SCG5, KRT1, NIBAN2, KLK10, YWHAG, ATF3, SUN5, JPT1, SLC25A10, EPO, SULF1, EMP2, KRT17, FJX1, COL16A1, GNAI1, SCNN1A, CDH1, EEIG2, SULF2, TMEM167B, MEST, POSTN, OASL, CDKN2B, SLPI, VN1R4, PTK6, KRT6C, SAR1A, PMEPA1, ASAP2, TEKT1, IFI6, HOXA10, F3, CLEC11A, LGALS7, SLURP1, SMIM3, NTM, PRXL2A, TGFA, CCND1, SBSN, ATP1B3, BMP2, PHYHIP, GSDME, TDO2, TNNI1, EIF2AK2, TNFAIP6, IL36RN, PLD1, TERB2, SPRR1B, PRSS41, CDAN1, NAF1, DDX3Y, SPRR1A, WFDC3, TMEM45A, SIX5, DUOX2, LY6G6C, ACR, MMP14, H2BC21, PLXDC2, PRDM5, BNC1, PTPN18, CLEC14A, ACE, LY6K, MT1A, LRRC59, OR1L8, TSPAN6, ABCA12, CLTB, CRX, DSC2, GFPT2, JUP, CLDN4, AOPEP, SOX9, DEFB103B, ANXA3, CFAP57, ALDH1A3, SCO2, SLC6A8, SLC22A1, PDPN, PSD, SERINC2, OR2G3, IFI27, KRT6A, EFCAB11, PHLDA2, MMP13, XG, FOS, INAVA, GJA1, CAMK2N2, TSLIG3B, AGTRAP, NHS, F12, PLEKHA7, FXYD3, PKP3, PI3, EPS8L2, COL5A2, PSORS1C1, SAA1, S100A7, SPARC, CXCL17, ECM1, CTSB, PPP4R1, SOD2, SPATS2L, SOWAHC, NFIL3, SRPX2, FGFBP1, LSR, ME1, CAV2, TMIGD2, CXorf58, PYGB, ARG1, DLX5, MICALL1, PTGFRN, PLXNA2, KREMEN1, PKM, VANGL1, SLC31A2, SNX33, ADAMTS4, VSNL1, CAV1, TACSTD2, AGRN, GUCA1B, SULT2B1, TAS2R42, SERPINE1, LGR4, UPP1, SOX7, IL20RB, SDR16C5, BEX3, SLC28A3, TPBG, APOBEC3A, PRR15L, MT1X, OVOL2, ISG15, SORT1, AGAP2, MRPL42, RALA, INSR, KRTAP6-3, DQX1, RAB38, MXRA5, TREM2, H2AC20, ZNF599, AHNAK, FKBP9, NWD1, COPZ2, CCDC8, THBS2, CDC42BPB, ANXA1, TM4SF1, VLDLR, CRISPLD2, NRGN, ALS2CL, S100A8, MFAP2, LGALS3, APOL1, GLI4, SH3BP4, ARHGAP32, LGALSL, SCEL, IL1A, PLA2G2E, CRABP2, RGS12, MN1, CALML5, S100A14, ADH7, OAS1, RAB7B, TXNDC17, PLK2, ZNF185, ENO1, CTTN, LIMK2, AREG, METRNL, STEAP1B, GM2A, KLK7, CPNE6, CSPG4, IRX3, PPP1R13L, LAD1, CNN1, DCBLD1, CKB, HIC2, ZKSCAN1, NDRG1, ULBP3, NACC2, TCEAL9, SPP1, DMBX1, COL8A1, DEFB1, IFIT3, COL11A2, SLC10A6, MFAP3L, BCAR1, PLCB3, SESN3, NLRX1, FABP5, ABCC12, MSR1, THBS4, MLXIPL, MT1B, RAB25, COMT, FERMT1, CWH43, GTPBP1, ASGR1, SPRR2D, HSPA1B, COXFA4L3, FCHO2, PTPN12, ITGA3, P2RY6, ITGB4, KRT5, DSTN, FAM114A1, TPD52L1, EPB41L4B, CEBPD, AADAC, TRIP6, TNNT1, CNKSR3, DUSP1, TMEM40, KLK8, C19orf33, HSBP1, S100A2, CBR1, GRHL3, SERPINB3, PDXK, CCL13, PROK1, PC, LRRC32, DUOX1, TRPM4, RIPK4, TTLL12, FUT3, CFAP251, KCNJ15, YES1, PAK6, BSPRY, NANP, B3GNT9, CDH3, ST6GALNAC2, KCTD1, KREMEN2, GGN, KLHL13, STEAP1, PTHLH, TFAP2A, PTPN21, BCL3, SNCA, SLC49A4, CD59, KIF21A, KLK5, GRIN3A, CLTCL1, SACK1F, MTHFR, GPR15LG, PRKRIP1, SLC30A8, EIF4E2, IFIT1, LIF, CXCL8, PLAU, METTL21C, KRT23, VDR, SORCS2, BAIAP2L1, ESRP1, TMEM54, FOXC1, SPHK2, PLEKHN1, A2ML1, DMRT2, CNDP1, SLC2A1, BTG3, CORO1C, TUSC1, SLC16A1, RBFOX2, PRRG4, SAA2, FUT2, TRIM29, CNOT12, FST, ECE2, LCE3D, COL10A1, KRTDAP, DNAH7, COL1A1, POMT2, ELL2, IGFL2, SLC39A2, MT1E, MED26, ZNRF4, SLC44A3, GPC1, HCAR2, TGFB3, BPGM, FAM174A, BCL2L2, EFNA1, IL17RD, FAM221B, TLR2, LRRC15, AVPI1, CAVIN1, ILDR1, MAFF, MMP12, SOX4, KATNIP, S100A11, PRR5-ARHGAP8, YAP1, EIF4EBP1, ATP6V1D, SLC10A3, EPS8L1, CNFN, FRMD8, CKAP4, PLPP2, SNX7, PNLIPRP3, VCAN, TMEM117, PDZD7, MTTP, EGFR, RHBDF1, MFAP5, MSH4, RTKN, MARVELD1, RNF39, LY6D, ADAM15, GPR87, LOX, APOL2, AK4, CST6, EFS, RILPL1, SLC31A1, MPZL2, COL1A2, STC1, WFDC5, SDCBP2, TMEM98, ADM, NQO1, TMEM95, GPX8, EDARADD, FOXD1, RAPGEFL1, PCDHB14, GREM1, DSP, SACK1E, HTRA1, SDC4, FAP, EMP1, COL6A3, SERPINB4, HBEGF, SDC1, AMACR, ATP2C2, NMB, PFKFB4, BICD2, H2AC21, PTPRF, ITPKC, ASAP3, S100A10, MYOF, PAQR5, TGM5, ADGRG4, KRT7, MMP15, PDGFA, SFN, IL36G, HOMER1, ERCC6, SEMA3C, CRKL, SLC30A1, LTBR, SPINT1, SCNN1B, INHBA, BPIFA3, BNIPL, PPL, MB, S100A12, HTRA3, CALU, CLIC3, FHL2, TLCD3A, PLEK2, ST14, CAST, INTS2, NPAS3, TLR3, HSPA12B, CAPG, MC1R, PYGL, CAPNS2, SYT4, ALDH3B2, GALNT18, HEPH, CLCA2, COL5A1, PLOD2, HOMER3, SPSB1, GPT, TMPRSS11E, KRT6B, ANKRD22, IGFBP2, GIPC1, P4HA2, ESRP2, APOL6, HOXC13, KRT9, ZNF30
Column: 11658_2018_120_MOESM2_ESM.xlsx-Sheet1-Table_3_Up_Regulated_DEGs_of_GSE70604_Associated_Study
Caption: to lymph nodes, we screened the GEO (gene expression omnibus) database for GSE70604 (https://www.ncbi.nlm.nih.gov/geo/query/acc.cgi?acc=GSE70604) [**2**]  Table S3. Upregulated DEGs of GSE70604 Associated Study. (XLSX 57 kb)

Genes (710): KLF12, MAD2L1BP, MPPED1, MEOX1, MAPRE2, AHCYL2, CCDC50, CLEC4F, TFDP3, ANKRD44, UBA3, EDEM1, SUN2, FOLH1, CD37, SEC23A, DNAJB13, APOBEC3H, BRIP1, SH2D1A, TOP2B, GIMAP1, ATP1A2, RIPOR2, ZNF439, TTC13, SPIB, CDKL3, SCIMP, CD74, IL10RA, IYD, PTGER4, SLC25A38, CD226, PITPNC1, ZFP14, SEMA3E, RNF148, PTPRCAP, NCOA3, NCF1, EID3, SIRPG, IL2RG, FNBP1, GGA2, ZNF830, TNF, CLEC10A, CARD11, NSL1, TCF21, HTR3A, CD1E, FUT7, DCANP1, CD3E, PDE2A, THAP1, PTPRN2, INPP4B, BTNL3, RASGRP1, ADH1B, CRLF3, ARHGDIB, NMRK1, FCRL2, ULBP1, CD72, NPPA, ADGRG2, NT5M, ERN1, CACNA1I, SSTR2, PLEKHF2, GIMAP7, ORAI2, TNFRSF10A, GSTM2, SYBU, RGS13, OR4X1, JAML, DMRT3, AMY2A, BLNK, ZNF208, BIRC3, ZNF700, NHLH2, GCGR, SLITRK2, CD53, SLC14A2, RNASE6, CRYM, RPL15, RNF125, DOCK8, DOCK11, FOXP1, GAS2, CFL2, PLD4, ITPR1, BCAS4, IL2RB, TRAF1, IL23A, ACSM5, ANKRD55, NIN, ZNF14, KMO, TAAR8, CNTN2, ZBTB1, STK33, TMEM204, BACH2, CADM3, CSK, MGAT3, STAT5B, FNDC9, ARHGEF1, CFAP300, CCNG2, TRIM52, ZCCHC7, MYB, MOB3A, ASB14, FANCF, ITGA4, CD28, PLEKHB1, GALT, PHTF2, ZNF791, C7orf33, ZACN, CRYGC, KLRC2, SKAP1, SPIC, CLU, LIME1, MAP2K4, IL4R, TRAF5, NFATC3, CD22, CORO1A, PSTPIP1, INSM1, EMCN, RASA2, RASSF2, SH2B2, ZNF676, LCK, C2orf42, CD6, GPHB5, CLEC4M, KLF2, MOCS1, ADARB1, SF3B1, NOS1AP, LIMD2, ZNF83, VPREB3, KRTAP19-2, SIT1, AIP, THAP11, HLA-DQA1, MAGEL2, ZNF175, ACAP1, PPP2R5C, TMTC1, ICAM2, CD247, PDXP, EVL, ACY3, CD19, CD3G, CLEC2D, GRK6, ZNF302, ORMDL3, REXO1, TMEM243, NPR1, HBG2, DOK1, CD244, ITM2A, PKIA, MS4A1, KCNAB3, TBC1D4, RPL10A, SP3, CD79A, NKTR, CNTRL, LDHB, CXCL12, KDR, RASGRP2, ARHGAP17, IL7, HSD17B11, ACHE, ST18, PAQR8, RELT, DTNB, FCHSD2, AP1S2, DOCK10, DTX1, PNOC, SLC2A6, MARCKSL1, FLT3LG, ZNF217, MELTF, STAG3, PRKCQ, GPHRB, CHRNB2, DNASE1L3, ADAM28, ZNF671, FAM107B, PLS1, OXSM, ABRA, GCSAM, OR1L6, CHMP7, DGKA, CX3CR1, CD180, GPR18, LIX1L, IL12A, STAMBPL1, CYSLTR1, ZNF641, IL17C, EBF1, UCP2, TMEM268, HBB, LRRC45, ABRAXAS1, FLI1, ZBTB37, PBXIP1, FAM13C, HS1BP3, INTS6L, EZH1, DYRK2, CREBRF, CD7, STAP1, HLA-DRA, SLC40A1, GPSM3, CD40LG, GP1BA, SLC22A17, TOGARAM1, GPX5, ADRB3, ARGLU1, NOSTRIN, PRKCH, FCRL1, CAPN6, MRNIP, NAP1L3, CD5, SELENBP1, LGALS2, PIP4P2, AGMAT, CD40, ADH1C, OXNAD1, LTA, CLMN, MSC, ASB17, GIMAP2, IPCEF1, EPHA3, SLC15A2, TFPI2, FUCA1, TIPE2, LEF1, GNG2, DFFB, TRIM9, NFKBID, NAPSA, ZNF703, TBC1D10C, GIMAP4, RUNDC3B, SAMSN1, HBA2, NSMCE4A, PIWIL1, CIMAP1A, ARHGAP9, NLRP4, RSAD1, TOX, OR6K6, KLHL11, CATSPERB, SPARCL1, C7, HLA-DQB1, DENND1C, CYB561A3, NPR2, PSD3, OR52K2, CBX7, TBCC, MAP3K14, KRT40, CD79B, FAM13B, BTK, HMGB2, STAT4, ST6GALNAC4, BTLA, TNFAIP8, SRSF5, ALPK2, LCP2, ZNF429, NKX2-5, PDE6H, ARHGAP4, ZNF679, IDO2, EEIG1, PIP5K1B, HNRNPDL, TMEM163, PIK3C2B, JAM2, ZNF239, PIK3IP1, RFTN1, CCND3, SIX4, RNF166, ZHX3, OFD1, PTPRC, B4GAT1, EIF3G, DCLRE1C, CXCR5, CD3D, GPA33, VSIG1, LAT, LETM2, ARHGAP25, QRSL1, TMEM131L, RNPC3, HTR2C, GLT1D1, GABRB1, LIMD1, NOD1, IL3RA, REPIN1, SS18L2, FGF5, SPDYA, CCNI, ERICH6, FCMR, FXYD6, MAL, FFAR3, METTL21A, POGLUT1, CYFIP2, SYK, SPINK2, SLC26A8, FANCD2, GLS2, LRRN3, HLA-DMB, FCER2, VNN2, PYGM, EXOG, ATP8A1, DCK, CR2, OSBPL10, TRAT1, P2RX5, RAPGEF6, STRA8, MOB1B, HLA-DPA1, CDKN1B, IL11, FYN, PF4, CLIC2, ZNF681, NEIL1, DACH1, FAM117A, CETP, AP4E1, LAMP3, SUSD3, DEF6, KLRG1, PLCL2, PNISR, ADAM30, TCF7, PRPS2, ORM1, MAP3K8, CD83, P2RY8, VCAM1, SNRPA, PRKCB, NFKB2, SHISAL2A, SACM1L, ANXA6, KAT6A, SLC25A46, CIC, SP140, ADAM19, BEND5, HCLS1, PIM2, CNGA3, SLCO5A1, SATB1, ENPP2, KLHL3, FOXO1, SON, ADGRB3, WDR82, IL12RB1, KLHL6, ZNF552, NXPH1, GSTT1, CARD8, ABCG8, HHEX, FAM184A, ARHGAP45, SARAF, FSHB, DAPP1, B3GALT2, FAM131A, DZIP3, PDE6G, BANK1, RCHY1, PIDD1, DTD2, CDKN2C, ACD, PSIP1, REL, LY6G5B, ERBIN, TAF8, EYA4, CYLD, FAM153A, CHGB, RBM39, PDGFRL, BCL7A, CD1C, CRTC3, P2RY10, NOX4, KIAA0825, IKZF1, SIPA1, KAT6B, WDR5B, PLCG2, SLC1A2, CCL19, SPN, CYTH4, GPR160, P2RY14, DENND6A, ING3, CCL14, SENP7, LY9, GTF2IRD2B, SLC60A2, ANGPTL6, ECD, LILRA4, VTN, TXK, EBI3, PXK, DEDD, RGL4, OR5AP2, FAM78A, GOLGA4, FRZB, CD52, SAC3D1, RGS5, LIN54, PLA2G2D, CLCNKB, FCRLA, ACKR1, RPS10, LALBA, CLASP2, SH3KBP1, SGCE, HVCN1, CEP350, UGCG, TLR10, LBH, KIRREL2, PTPN22, IRF4, ITFG2, CACNA2D3, EVI2A, STK4, PLPP5, RUBCNL, IRAG2, SEMA4D, KRT39, CEACAM21, HNRNPD, RNF44, BCLAF3, IRF8, NAAA, EAF2, SUPT20H, IL32, PVRIG, CD2, IL33, HLA-DOB, FBL, F2RL3, RASSF5, PNRC2, TRAF3IP3, POLK, CCDC88B, ZNF595, NOP53, FAM3B, ZNF347, PIAS4, RPS25, ATM, TSPAN7, KLHDC1, PAG1, ZNF493, ARHGAP1, UBASH3A, CNOT7, VAV1, KLRB1, ELL3, CHI3L2, TFB1M, ZNF304, PEX11G, TRIB2, ARHGAP15, PLAC8, GHRL, TCL1A, LYL1, DNAJC6, HOXA2, ZNF573, IL16, LAT2, TRMT1L, TRPV3, CCL21, SNURF, CCR7, ARHGEF38, SLAMF1, TDRKH, DNAH1, TMEM71, AIFM3, HNRNPH1, RNF38, CCDC69, GRAP, CD48, TSPAN32, PTPN6, ADGRG5, ICAM3, SLC6A5, PTGDS, RAC2, ACADSB, CD200, HLA-E, LRRN1, LYZL6, EIF1B, SMIM14, RHOH, SEL1L3, ATP2A3, GIMAP5, PPIL3, RIPK1, CP, CD1D, ATF7IP2, TMEM42, PTPN7, NUP43, RHOF, EPM2AIP1, ZSCAN18, DENND2D, TIMD4, S1PR1, PPM1K, INPP5D, HOXB2, GPRASP1, AKAP17A, MBNL1, RAMP2, SMDT1, SELL, LTB, TMC1, RBBP4, TEC, ADORA2A, IL7R, PLEKHA6, VAMP2, WNT16, NR5A1, OR1Q1, HLCS, HELLS, FGD3, SNX29, SPRYD4, C1orf162, ARHGEF6, ITGAL, GPR137, PDE7A
Column: 11658_2018_120_MOESM3_ESM.xlsx-Sheet1-Table_2_Down_Regulated_DEGs_of_GSE70604_Associated_Study
Caption: node. Figure 1 shows the distribution of DEGs in comparison 1; we found that 1**3**  Table S2. Downregulated DEGs of GSE70604 Associated Study. (XLSX 59 kb)

Genes (826): CEACAM21, BNC2, FGFR2, LSM8, PLAA, PIN1, SLC25A10, RITA1, MMS19, RNF138, XDH, TIMP1, UQCRHL, IPPK, FOS, ACSM2B, ANKEF1, CYLC2, MAFG, IFT74, PKP4, RUNX3, PCDHB11, ARPP19, TEF, GNAI2, RBBP8, APOE, MYO1F, DCAF10, NDC80, SPOCK2, CEP76, PGBD5, ATF3, SKAP1, AKAP13, CLPS, GPR31, KLHL41, USP5, CTRL, PPIP5K1, PAFAH1B3, HPSE2, TNFSF12-TNFSF13, STMN4, BRAP, GCLM, MSMO1, NOD2, CYP1B1, CD53, IER3, ZMYM1, KLHL3, PTPN6, RPF1, ZRSR2, SDS, ECM1, PASK, DPEP2, CLEC4M, CRISP2, PRKG1, LZTR1, MPHOSPH6, EIF4E, CADM4, IL16, RAB40B, NPHP4, CETP, SPRR3, CHD3, TOPORS, COX7A2, CSTF1, SERPINF2, TOX3, POLR3K, HMGCS1, TENM3, FGF14, ZNF232, NARS1, CCDC30, FAM117A, STXBP3, RAB33B, TMEM14A, BCL9, MMP17, FCRL2, PSG2, SPP1, TGM1, BARD1, CD72, BCAS2, SERPINE1, MS4A5, GANAB, SULT1E1, WHR1, NNAT, CDC6, SAP25, CYRIA, ZNF184, KPLCE, CRYBB2, MTERF4, SOCS3, FBXL6, ZFP30, CLDN7, GPX7, BTBD1, NR1H3, TAF1A, STYK1, ATP1B4, KRT81, XK, HSPA4L, ZNF302, PTPRZ1, RINT1, CYP4B1, MAP3K3, METTL18, GNLY, GALNT2, TUBD1, H4C5, ADGRG2, MYH2, NDUFAB1, PCDHGA1, DNAJB4, RNASET2, TP53AIP1, SNRPD1, PXDC1, KIF18A, TRAIP, SMU1, SAR1B, CYSLTR1, SPIN2B, PSMA2, ZBED8, ITGB2, SERPINB7, CD6, KHK, ADCYAP1R1, LIPA, SH3TC1, KPNA5, PTPN20, CHST11, NFE2, TTC39A, PRC1, GADD45B, MCUR1, VBP1, CDK5RAP2, CSRP3, TRIM16, ENC1, CDX2, COX7B, LIF, NLGN4Y, CSNK2A1, TSPAN13, CACNA2D3, CFHR4, CABIN1, MYL1, MAP3K11, NCBP1, RAC3, TUT4, SKP2, BMP8B, LRIF1, NEFM, DEGS1, MRTFA, LRRC1, THBS3, XPA, BANK1, RRAD, GRIN2D, DYNC2LI1, FOXE1, CBR3, MAN2B1, HOXC5, ETFA, KCNV1, IFRD1, JUN, RASGRF1, SKA1, STOML1, PSMA1, SKIC2, NUCB2, HIGD1A, ERI2, SH2B3, RASIP1, CLCN2, RNF141, NOL4, PRSS16, EVL, SYT11, VPS4B, KLRC2, CRIPT, ZNF189, TMEM131L, UCHL5, UNC5C, AMD1, ADH7, ASCL3, EGR2, TNS3, ARFGAP1, DAPK1, CKS2, CAPZA2, NSDHL, HMX1, COQ2, UBA3, ALK, TPP1, PPP1R3D, ADH6, PRSS2, TCL1A, CD3E, SLCO2B1, MMP23B, NRIP2, KRABD4, MOGS, ALDH3B1, FOXO1, PVRIG, TBC1D5, HAT1, PRIM1, TIMM22, ITGA9, TBXAS1, RBL1, MS4A1, ECT2, OARD1, COL4A4, RPUSD2, SLC20A1, SP140, DRC11, PAGE4, CR2, CLSTN3, MSH2, ZNF277, ARFGEF2, RCN2, CDA, LCP1, NXT2, MYL2, WNT5A, SUSD4, KLF6, GRIN2C, ORC5, CSPP1, CELA2B, MAGEA8, ADAM19, CLCF1, PDCD10, TNNI2, SFTPC, CYBA, APOC1, FLNA, KIF11, CHST15, PUS7L, SERPINB2, F5, KAZALD1, OCLN, OR2J2, CIC, JUNB, GINS3, TRIM26, TAF13, RMI1, C21orf91, KRT13, PHOSPHO2-KLHL23, HDLBP, BHMT, NTRK2, ZNF443, FOXD4L1, CHL1, MMP7, ENDOG, CR1, SDF4, PUS7, ANKRD1, SYNM, SLC38A10, MYO15B, FADS3, TOM1L1, NKX2-5, ADORA2B, TIMP3, MORC3, GOT2, PRSS3, TRIM29, SH2B2, ZDHHC11B, TGFBI, CKMT1A, PRDM14, IL9R, MKKS, SGSM2, SPANXB1, ITGAL, SMC2, CRNN, FOXC1, TNNI1, SLC2A14, CUBN, ATP13A1, FOXC2, FMR1, FGF1, CCDC102B, PRKG2, GAA, ZNF639, SEMA5A, INSR, TCF7, PRELID3B, SIX3, PHKA1, ANXA1, CALCOCO1, ZDHHC13, RFX7, SACS, MREG, IGFBP2, FADD, LRRD1, TNNC1, ST3GAL1, KIF25, FTL, UBASH3A, ASIP, IGHMBP2, ZZZ3, ENTREP3, NDUFA5, ATP5MC1, FSTL3, ACKR3, SEMA3C, UBAC1, TMEM176B, FARP2, CASS4, FIG4, PHLDA2, UGT2B28, FGF17, E2F8, CD209, KCNK1, CCND1, DSC3, NDFIP1, CHMP5, DIO2, ANGPTL3, MTM1, PPP1R26, C4BPA, ARHGEF12, CD48, NDOR1, PIR, INSL5, BLZF1, BAG1, S1PR2, PTCH2, TCAP, PRICKLE3, FDFT1, PMEPA1, ANGPTL4, FRK, LAIR1, HOXC6, RPAP3, STIL, NXF3, CTSA, LSM4, SOX11, RRM2, PPP6R1, CD4, PUS3, MAPK13, ABCD3, SLC7A7, NUSAP1, ACTA1, GYPE, FAAP100, PI4KA, RAP1GAP2, ORC4, PLPP1, SNRPG, PPP2R5A, RAC2, LYRM9, TSGA10, SLC12A1, TGM3, CTC1, GPR37, CYBB, MYOT, MYNN, IL2, MSH4, AKTIP, PRDX2, SLIT2, EFNB2, AGR2, TLL2, KCNS3, HAUS6, PIP5K1C, USP46, GNA14, PINLYP, COX11, TRIM9, DENND1C, CD28, PRG2, COX5A, TMEM106B, CHIT1, WSB2, PBK, SUPT3H, BRWD1, IFT81, CCL19, ACTN2, HOPX, LBH, KIF3B, MRPL42, BTK, H4C1, SLC2A8, TRIO, APTX, CCNE2, CLXN, MYL11, DENND10, MSR1, MIS12, CSTB, GSTA4, CACNA1I, KCNK12, EMP2, OXTR, USP1, ADCY8, BLK, AAGAB, ZFX, RBM48, ZFP36, FOXE3, SPAST, MATCAP2, TRPM1, NDST2, UNC119B, CTPS1, HDAC2, FHL2, LAPTM5, CD37, IL10RA, CAMK2A, DONSON, TENT5A, FGFR3, ACTA2, NUDT1, CLDN9, CTSB, LY86, CLCN7, ABCG1, PSG1, SYNE1, FOSB, RAB27B, DBI, FABP3, DDIT4, PSTPIP1, DMAC2, PTOV1, LY9, ZNF574, SYNPO, AKR1B10, NRDE2, PPP1CB, TXN, SYPL1, SEMA4C, IRF8, MAPK8IP1, SYTL2, TJP2, CD79B, ZNG1F, ABHD6, ACAT2, EZH2, ZWINT, C10orf88, CSTA, SULT4A1, CCDC88C, STAG3, OVGP1, ELF1, DYNLL1, KCTD3, NIPAL2, BHLHE40, ISL1, MED17, AGL, PACSIN3, MNMIP1, INPP5D, BUD31, ENPP2, KRT35, VRK2, PCDHGA11, MYBPC1, LRP8, ABLIM1, BASP1, HOXC8, NPY1R, MTERF1, GPSM2, SPC25, ADAMDEC1, DPM3, F12, NBPF26, CHST7, HEXA, CSTF2, FBXW10B, HSF2, EPCAM, FGFBP1, GRN, DCTPP1, CNN2, AHDC1, KRT4, CYB5R2, CAAP1, RHOB, ZNF222, RMND5A, POLR2I, IL1R2, RHO, LHFPL2, SNRNP70, CDC37L1, PTK6, NFE2L2, GPR143, CCR7, AP4M1, RLIG1, PLA2G4A, IDH3A, WIF1, GRIP1, AZIN1, SLC2A3, DHRS11, EDDM3A, SP140L, UPK2, VSNL1, GPR18, SMAD7, IL13RA2, AP1AR, KIAA1614, ALDH3A2, WNT2B, LIN7C, ECHDC3, ZNF274, E2F6, TMEM177, KCNJ8, DLC1, CPE, FAT1, MUC8, PPM1B, GLS, B4GALT4, CD19, SLC12A5, SLC5A2, RIPOR2, HPSE, TRPV2, MMP13, RAPGEFL1, POLR3F, CD83, ARHGAP25, PARPBP, FBXO5, CNIH4, LILRA6, F2, MYDGF, GPX2, DBF4, CHAF1B, TWF1, MYCL, MAGEA4, ZNF536, ALDH3A1, ITGA5, FCMR, POLD2, WSCD2, SQOR, CAMSAP1, TCEAL2, BTC, MAGEB4, SNAPC5, LOC102724250, OMD, CEBPG, ATP5MC3, LPL, ODC1, BLTP3B, ITGAM, CIDEC, CLUL1, PLCG2, ACAN, MPZL2, CEMIP, TUBA8, INHBB, RBP3, HSPA14, ZNF331, ZNF76, HPR, RP2, BRD7, FANCI, KIF21B, CCDC106, NCKAP1, UEVLD, FBP1, AOPEP, RIN3, SERPINA3, ACTR6, KATNBL1, COL16A1, EGR1, HLF, TMEM38B, EGR3, SMYD3, HINFP, GFPT2, SLC12A8, MYBPH, MYOZ2, PAX5, SPATA7, DXO, C1QA, RGS16, SLBP, C1QTNF1, RYR1, YES1, OBSCN, HTN3, PLA2G3, TIPARP, WAS, MAPK6, CPEB3, HRAS, LIPF, RBFA, NAB1, PLCB2, BPY2, SIRPA, ELOVL6, SMPX, SLC12A3, PRKCB, BGN, TNFRSF13B, KLHL21, ETS1, WASL, IL20RA, UGT2B4, H2BC11, ZNF440, CMC2, TRAF2, RAB6D, NDUFAF4, TIPIN, POLE3, COBL, IL17RA, C7, KIF15, NCKAP1L, DNAJB6, ECPAS, FAM193B, SLC29A3, IFT25, SERPINC1, TREML2, NFKBIE, PAK6, CKM, HLA-DRB4, PLCE1, DLD, PRM2, TNFSF11, TGM2, LAMTOR3, PLEKHF1, RANBP6, PTPRN, TNFRSF1A, BRCA1, USP36, NOD1, TLE1, RAB11A, LTB, CENPN, SMAD6
Column: 11658_2018_120_MOESM4_ESM.xlsx-Sheet1-Table_4_DEGs_of_GSE2280_Associated_Study
Caption: non-metastatic OSCC primary tumors in comparison 2. Both comparisons had the |log(fold change)|(logFC) > 0.**4**  Table S4. DEGs of GSE2280 Associated Study. (XLSX 70 kb)

Genes (28): ZNF302, CDA, SPP1, FOXC1, CACNA2D3, COL16A1, FAT1, SEMA3C, GFPT2, MSR1, SERPINB7, ATF3, NKX2-5, FHL2, MSH4, SERPINE1, TRIM9, INSR, UBA3, LIF, PMEPA1, PRG2, CTSB, JUN, CCND1, MMP13, FOS, KLRC2
Column: 11658_2018_120_MOESM7_ESM.xlsx-Sheet1-Table_7_Consistent_Overlapping_DEGs
Caption: 0.05, indicating the overall changes as statistically significant. In comparison 1, gene expression of **7**  Table S7. Consistent Overlapping DEGs. (XLSX 11 kb)

Genes (457): UPK2, MAFG, DPM3, GPSM2, AKR1B10, MAPK6, ENDOG, DMAC2, ALDH3A1, NLGN4Y, RMND5A, KRT35, ZDHHC11B, NXT2, SMPX, USP1, ADH6, BMP8B, ARPP19, BRD7, POLR3F, SOX11, PPIP5K1, ENTREP3, ACTA1, CDK5RAP2, WNT2B, NXF3, CKMT1A, PGBD5, ATP5MC3, KCNS3, MYL2, NSDHL, RCN2, NUSAP1, OBSCN, CCNE2, FGFR3, PRKG1, ARHGEF12, YES1, DCTPP1, RINT1, TRIM9, PSMA2, VBP1, MYNN, CSTB, SLC12A1, ACTN2, FGFBP1, DHRS11, PAGE4, NDUFAF4, SNAPC5, ZDHHC13, COBL, SYPL1, CASS4, RAB40B, FOXE1, RAP1GAP2, ZZZ3, BLZF1, HINFP, AP1AR, PKP4, LRRC1, FOXE3, ECM1, NOD2, PIN1, NDUFA5, MED17, OVGP1, KLHL21, RANBP6, ERI2, HIGD1A, NCBP1, CFHR4, RBP3, STIL, CTPS1, DLD, PAK6, KIF15, RRAD, RITA1, SPC25, CKM, SLC12A5, ZFP30, AOPEP, DNAJB6, LRP8, KIF18A, NARS1, PRSS16, FRK, MYBPC1, CMC2, IL1R2, RPUSD2, ACAT2, ADH7, NFE2L2, COX7B, UCHL5, KPNA5, CACNA2D3, BAG1, KCTD3, NCKAP1, HSF2, CYP4B1, TRAF2, BRCA1, LSM8, CEP76, TMEM14A, EMP2, ARFGEF2, SAR1B, CSNK2A1, RMI1, RFX7, TNNC1, TWF1, MPHOSPH6, GPX2, RP2, UGT2B4, AGR2, ECPAS, RBM48, SPATA7, HSPA14, GNLY, COX5A, MATCAP2, OMD, MSH2, PHOSPHO2-KLHL23, PSG1, ZNF232, GINS3, DBF4, HRAS, UQCRHL, HLF, DBI, TLE1, IL13RA2, ABHD6, SQOR, HDAC2, FBXO5, MIS12, GOT2, TIPIN, DEGS1, PHKA1, IFRD1, ZNF222, RAC3, HSPA4L, PHLDA2, DYNLL1, TOX3, RPF1, TRIM29, CHST7, BRAP, MPZL2, PSMA1, C21orf91, KCNK1, ANKRD1, RLIG1, KATNBL1, SPRR3, IL20RA, SUSD4, RNF141, PUS7, AHDC1, CEBPG, ZNF574, PPP1R26, ZBED8, SKA1, VRK2, ETFA, LRIF1, TIMM22, ECHDC3, RAB6D, PTPN20, ANKEF1, ZWINT, CRYBB2, TGM1, MYCL, BRWD1, FABP3, KRABD4, ABCD3, CHMP5, CSRP3, RRM2, SIX3, AP4M1, NDUFAB1, RBBP8, CADM4, WIF1, CRISP2, BPY2, NUDT1, SPANXB1, PPM1B, OCLN, TMEM106B, PRSS2, SULT1E1, HMGCS1, POLD2, TGM3, AKTIP, E2F8, IPPK, PDCD10, CRNN, ZFX, TUBA8, FGF17, ZNG1F, MYL1, TJP2, CEMIP, EPCAM, RNF138, KLRC2, DENND10, RAB27B, ORC5, FANCI, TTC39A, VPS4B, IGFBP2, SERPINC1, PRDX2, TP53AIP1, LIPF, RAB11A, ACTR6, IFT81, DONSON, HAUS6, CLDN7, ZNF277, HPSE, MMP17, RAB33B, ZMYM1, SNRPG, IFT74, NUCB2, NAB1, ATP5MC1, CSTF2, PARPBP, MCUR1, COX11, PTK6, PRC1, SLC2A8, FGFR2, F12, B4GALT4, BLTP3B, PLA2G3, OR2J2, CAMK2A, DXO, BCAS2, WASL, CCDC88C, MKKS, TOM1L1, PRELID3B, MREG, MTERF1, LRRD1, NTRK2, DYNC2LI1, CDC37L1, E2F6, ZNF443, TUBD1, TOPORS, PUS3, ADORA2B, POLE3, ECT2, SPAST, PCDHGA11, UBA3, KHK, CPEB3, SKP2, DSC3, IDH3A, SLBP, XPA, CKS2, BUD31, MYBPH, ANGPTL3, TNNI1, MSMO1, CAAP1, UGT2B28, PRIM1, UEVLD, PLA2G4A, PRDM14, MYL11, TAF1A, STYK1, RBFA, MAPK13, PTPRZ1, SNRPD1, ANXA1, TSPAN13, TCAP, PRSS3, AGL, KLHL41, CBR3, RPAP3, KIF11, ZNF302, PUS7L, RAPGEFL1, ABLIM1, RASIP1, TEF, EIF4E, PPP1R3D, TMEM177, TXN, CLXN, OARD1, MYH2, PPP2R5A, TNNI2, GCLM, WSB2, MYOZ2, PPP1CB, WNT5A, PACSIN3, RBL1, PAFAH1B3, MTM1, CYB5R2, MAGEB4, DCAF10, TCEAL2, POLR2I, CNIH4, MORC3, FDFT1, SPIN2B, CENPN, BARD1, MYOT, TAF13, CDX2, UNC119B, C10orf88, PRICKLE3, AAGAB, METTL18, KRT13, GYPE, ODC1, KRT4, ELOVL6, EZH2, SLC25A10, STOML1, CRIPT, SYNM, COQ2, PIR, TMEM38B, ZNF189, LIN7C, SERPINB2, ATP1B4, STXBP3, ORC4, LAMTOR3, NKX2-5, GRIP1, APTX, SMC2, FBXW10B, MAGEA8, COX7A2, GPR37, ALDH3A2, POLR3K, CHAF1B, SACS, CSTF1, PBK, HAT1, RYR1, DIO2, HTN3, FMR1, USP46, LSM4, DNAJB4, PLAA, BTC, NDC80, GSTA4, KIAA1614, SMU1, ASIP, AMD1, ISL1, SMAD6, TRAIP, BTBD1, XK, VSNL1, CAMSAP1, UBAC1, TRIM16, HOPX, CLCN2, CSTA, PLCE1, ZNF184, CDC6, PINLYP, CAPZA2, IFT25, MRPL42
Column: 11658_2018_120_MOESM5_ESM.xlsx-Sheet1-Table_5_Down_Regulated_DEGs_of_GSE2280_Associated_Study
Caption: non-metastatic OSCC primary tumors in comparison 2. Both comparisons had the |log(fold change)|(logFC) > 0.4**5**  Table S5. Downregulated DEGs of GSE2280 Associated Study. (XLSX 42 kb)

Paper: PMC6237046 (part 1 of 2)
